Paper: PMC7351111
Gene lists read by software from the paper's tables and supplementary files (Rummagene). Names were converted to human gene symbols, whatever the organism studied; row order is not kept.

Column: mmc2.xls-Proteins-Gene_Symbol; mmc2.xls-Peptides-Gene_Symbol
Caption: were identified. Examples of these are FANCI, FANCA, UHRF1, and BRCA1 (Figure 1B; see **Table S1**)  Table S1. MS/MS Data of the Purified FANCD2 Complex, Relating to Figure 1Trypsin, Keratin and reverse hits have been discarded, peptides with mass accuracy > 10ppm and/or Xcorr < 1.5 have been discarded
Genes (721): ACAA2, ACAT1, ACIN1, ACLY, ACP1, ACTA2, ACTB, ACTBL2, ACTN1, ACTR3B, ADAR, ADNP, ADRM1, ADSL, AFG3L2, AHNAK, AIFM1, AKAP8L, ALDH18A1, ALDH3A2, ALYREF, ANLN, ANP32B, ANP32E, AP2M1, AQR, ARCN1, ARF1, ARF5, ASPH, ASS1, ATAD2, ATAD3B, ATP5F1A, ATP5F1B, ATP5F1C, ATP5F1D, ATP5MG, ATP5PB, ATP5PO, ATR, ATRIP, ATRX, AZGP1, BARD1, BCAP31, BCAS2, BCCIP, BCLAF1, BLM, BRCA1, BSG, BUB3, BZW1, BZW2, C1QBP, CACYBP, CAND1, CANX, CBR1, CBR3, CCAR1, CCAR2, CCNT1, CCT2, CCT3, CCT5, CCT6A, CCT7, CCT8, CD2BP2, CDC23, CDC42, CDC5L, CDC73, CDK3, CDK4, CDK9, CDO1, CHAF1B, CHAMP1, CHD4, CHERP, CHTF18, CLIC1, CLTC, CNBP, COLGALT1, COPB1, COPS2, COPS3, COPS4, COPS5, COPS6, COPS7A, COPS8, COX4I1, CPNE3, CPS1, CPSF2, CPSF3, CPT1A, CRNKL1, CSE1L, CSRP1, CSTF1, CSTF2, CTNNBL1, CTNND1, CTR9, CTSD, CUL1, CUL2, CUL4A, CUL4B, CWF19L1, CYC1, DAZAP1, DCAF1, DCD, DDB1, DDX17, DDX19B, DDX23, DDX39A, DDX3X, DDX4, DDX46, DDX47, DDX5, DHCR7, DHX15, DHX9, DIMT1, DIS3, DLAT, DNAAF5, DNAJA1, DNAJA2, DNAJC7, DNMT1, DSG1, DSP, ECPAS, ECT2, EED, EEF1A1, EEF1A2, EEF1D, EEF1G, EEF2, EFTUD2, EIF2S2, EIF3B, EIF3D, EIF3F, EIF3I, EIF3J, EIF3M, EIF4A3, EIF4B, EIF5A2, ELAVL1, EMD, EP400, EPPK1, ETFA, EWSR1, FAM162A, FANCA, FANCD2, FANCI, FASN, FEN1, FIRRM, FKBP4, FKBP5, FLG, FLG2, FLNA, FUBP1, G6PD, GALK1, GALK2, GAPDH, GATAD2A, GATAD2B, GATD3, GLRX3, GMPS, GNA13, GNB2, GPS1, GRWD1, GSTO1, GTF2B, GTF2H2, GTF2I, GTF3C1, GTF3C4, H1-2, H2AZ2, H2BC21, HACL2, HADHA, HADHB, HAT1, HDAC1, HEATR3, HELLS, HEXIM1, HK1, HK2, HLTF, HMCES, HNRNPA0, HNRNPA1, HNRNPA2B1, HNRNPA3, HNRNPAB, HNRNPC, HNRNPCL1, HNRNPD, HNRNPDL, HNRNPF, HNRNPH1, HNRNPH3, HNRNPK, HNRNPL, HNRNPLL, HNRNPM, HNRNPR, HNRNPU, HNRNPUL2, HRNR, HSP90AA1, HSP90AB1, HSP90B1, HSPA1L, HSPA5, HSPA8, HSPA9, HSPB1, HSPBP1, HSPD1, HTATIP2, HTATSF1, HUWE1, IK, ILF2, ILF3, IMPA2, INTS1, INTS10, INTS3, INTS5, INTS6, IPO5, IQGAP1, IRF2BP2, JUP, KDM2A, KDM3A, KDM3B, KDM5B, KHSRP, KIFC1, KLHL7, KPLCE, KPNA1, KPNA5, KPNB1, KPRP, KYAT3, LAS1L, LASP1, LDHA, LDHAL6A, LDLR, LEO1, LETM1, LIG3, LIMA1, LMNA, LMNB1, LMNB2, LMO7, LRP1, LRPPRC, LRRC47, LSM8, LUC7L2, LUC7L3, MACROD1, MACROH2A1, MAEA, MAGED2, MATR3, MAZ, MBD3, MBNL1, MCM2, MCM3, MCM4, MCM5, MCM6, MCM7, MDN1, MED14, MED16, MED17, MED23, MED24, MEPCE, MISP, MLH1, MMS19, MRE11, MRPS14, MSH2, MSH6, MT-CO2, MTA2, MTHFD1, MTREX, MYH9, MYL6B, NACC1, NAMPT, NBN, NCAPD3, NCAPG2, NCAPH2, NCBP1, NCOR1, NELFB, NELFCD, NIPBL, NOC2L, NOL9, NONO, NOSIP, NPM1, NPM3, NR2F6, NSF, NSUN2, NUCLEOLIN, NUP107, NUP133, NUP153, NUP155, NUP205, NUP93, NUP98, NVL, NXF1, ORC5, OXSR1, PA2G4, PAF1, PAICS, PARP1, PCBP1, PCBP2, PCID2, PCNA, PCYT1B, PDIA6, PDS5A, PDS5B, PELP1, PFKL, PFKM, PFKP, PFN1, PGD, PGK1, PGP, PHB1, PHB2, PHF5A, PHF6, PHGDH, PIP, PKLR, PKM, PKP1, PLAA, PLEC, PLK1, PLRG1, PMM2, PNN, POGZ, POLA1, POLD1, POLD2, POLD3, POLR1A, POLR1B, POLR1C, POLR2E, POLR2H, POLR3A, POLR3E, POR, PPIB, PPIH, PPM1G, PPP1CA, PPP1CB, PPP1CC, PPP1R12A, PPP1R8, PPP2R1A, PRC1, PRDX1, PRIM2, PRKCZ, PRKDC, PRPF19, PRPF3, PRPF31, PRPF4, PRPF6, PRPF8, PRPH, PRPS1L1, PSMA1, PSMA2, PSMA4, PSMA6, PSMA7, PSMB5, PSMB6, PSMC1, PSMC2, PSMC3, PSMC4, PSMC5, PSMC6, PSMD1, PSMD11, PSMD12, PSMD13, PSMD14, PSMD2, PSMD3, PSMD5, PSMD6, PSMD7, PTBP1, PTBP2, PTGES3, PUF60, PYCR1, PYCR2, RAB15, RAB21, RAB35, RAB8A, RACGAP1, RACK1, RAD21, RAD50, RAD54L, RALA, RALY, RALYL, RANBP9, RANGAP1, RAP1B, RAVER1, RBBP4, RBBP5, RBBP7, RBM10, RBM26, RBM27, RBM39, RBM4, RBMX, RBMXL2, RBX1, RCC1, RCN1, RECQL, RFC1, RFC2, RFC3, RFC4, RFC5, RFWD3, RHOC, RIF1, RNH1, RNPS1, RPA1, RPA2, RPA3, RPL10A, RPL10L, RPL11, RPL12, RPL13, RPL13A, RPL15, RPL18, RPL18A, RPL19, RPL22, RPL23, RPL24, RPL26, RPL26L1, RPL27, RPL27A, RPL28, RPL30, RPL34, RPL36AL, RPL37A, RPL4, RPL5, RPL7A, RPL8, RPL9, RPLP0, RPN1, RPS12, RPS13, RPS14, RPS15A, RPS16, RPS17, RPS2, RPS20, RPS23, RPS24, RPS27, RPS3, RPS4X, RPS5, RPS6, RPS8, RPS9, RUVBL1, RUVBL2, S100A8, S100A9, SACM1L, SAMHD1, SART3, SBDS, SDHA, SEC22B, SERBP1, SERPINH1, SET, SF3A1, SF3A2, SF3A3, SF3B1, SF3B2, SF3B3, SF3B4, SF3B6, SFPQ, SHCBP1, SIN3A, SIRT1, SKP1, SKP2, SLC25A3, SLC25A5, SMARCAD1, SMARCD2, SMC1A, SMC2, SMC3, SMC4, SMU1, SNRNP200, SNRNP40, SNRNP70, SNRPA, SNRPB, SNRPB2, SNRPC, SNRPD1, SNRPD2, SNRPD3, SNRPE, SNRPF, SNRPG, SNW1, SORD, SRPRB, SRRM2, SRRT, SRSF1, SRSF2, SRSF3, SRSF4, SRSF6, SRSF7, SSR4, SSU72, STAG1, STAG2, STIP1, STRBP, STXBP2, SUGT1, SUMO1, SUPT16H, SUPT5H, SUPT6H, SYMPK, TAF15, TAF4, TAF6, TARDBP, TARS1, TBL1XR1, TBL3, TCP1, TECR, TFRC, THEM6, THOC2, THOC3, THOC6, THRAP3, TIMELESS, TIMM44, TIMM50, TLE3, TMED10, TMED2, TMEM109, TMEM209, TMEM33, TMPO, TNPO1, TOMM70, TONSL, TOP2A, TOP2B, TOP3A, TOPBP1, TRA2B, TRAP1, TRIM24, TRIM27, TRIM28, TRIM33, TRMT1, TRMT1L, TRRAP, TTLL12, TUBA1C, TUBA4A, TUBB, TUBB1, TUBB3, TUBB4B, TUFM, TUT1, TXNDC17, TXNRD1, U2AF1, U2AF2, U2SURP, UBE2E1, UBE2M, UBE4A, UBR5, UCHL5, UCK2, UGDH, UHRF1, UHRF2, UQCRC1, USP14, USP28, USP3, USP5, USP7, VAPA, VCP, VCPIP1, VDAC1, VDAC2, VDAC3, VIM, VPS35, VPS4B, WAPL, WDHD1, WDR3, WDR70, WDR82, WRNIP1, XAB2, XPNPEP3, XPO5, XPOT, XRCC5, XRCC6, XRN2, YME1L1, YWHAG, YWHAQ, ZBTB11, ZBTB21, ZC3H11A, ZC3H14, ZC3H4, ZFR
